Paper: PMC8714345
Gene lists read by software from the paper's tables and supplementary files (Rummagene). Names were converted to human gene symbols, whatever the organism studied; row order is not kept.

Column: 1172273.f1.docx-0-Gene_name
Caption: Supplementary data to this article can be found in Supplemental Files. The supplementary materials include two figures and three tables, Including identification and mycoplasma detection of PEECs, results of blood routine detection, the number of fetal, detection results of cell activity after adding hydrogen peroxide, and the results of data statistical analysis. Fig. S1: The routine blood test, identification of PEECs and the filter of H2O2 concentration and duration. Fig. S2: The number of fetal. Table S1: The list of primer sequence. Table S2: Antibodies used in this article and their concentration. Table S3: Table of statistical results of two-way ANOVA analyze  Click here for additional data file
Genes (18): FOXO3, BCL2, PARP1, FOXO4, BAK1, JUN, ATG12, BID, ATG5, NQO1, HMOX1, DFFB, DFFA, UBB, ATG7, FOXO1, CASP8, ATG3
